Paper: PMC11714379
Source: Rummagene, which extracts columns of genes from supplementary tables. Genes are given as human symbols even where the study used another organism, and not in the table's order.

Column: main.nxml-Table_1-HPV5_CE71
Genes (9): CNP COPA KCMF1 LOX RB1 SARS2 SQOR UBR4 VKORC1

Column: main.nxml-Table_1-HPV8_CE71
Genes (15): CAVIN1 CNP COPA KCMF1 LOX MAP4 PDLIM7 PTPN14 PTPN21 RB1 RBL1 SQOR UBR4 VKORC1 WWC2

Column: main.nxml-Table_1-HPV6_CE71
Genes (32): AAK1 ABHD10 AP2A1 AP2A2 AP2B1 AP2M1 AP2S1 CARMIL3 CEP170 CNP COPA COPE FOXK1 JAK1 KCMF1 LOX MRPS12 OGA PCLO PDLIM7 PTPN14 PTPN21 RB1 RBL1 RBL2 SARS2 SLAIN2 SQOR TFDP1 UBE2A UBR4 VKORC1

Column: main.nxml-Table_1-HPV11_CE71
Genes (11): ACOT9 COPA KCMF1 MAP4 PTPN21 RB1 RBL1 SARS2 SQOR TFDP1 UBR4

Column: main.nxml-Table_1-HPV16_CE71
Genes (33): AAK1 ABHD10 AP2A1 AP2M1 ARHGAP35 CCNA2 CCND3 CCNE1 CDK2 CDK4 CDK5 CDKN1A CNP E2F1 E2F4 E2F5 ELOB ELOC JAK1 KCMF1 PCNA PSMC2 PTPN14 PTPN21 RB1 RBL1 RBL2 SQOR SRRM2 TFDP1 TFDP2 UBR4 ZER1

Column: main.nxml-Table_1-HPV18_CE71
Genes (21): COPA COPE E2F4 ELOC GAS6 KCMF1 KLHL25 MRPS12 PTPN14 RB1 RBL1 RBL2 RPL21 RPS27 RPS27L SARS2 SFRP1 SQOR SRP9 TFDP1 UBR4

Column: main.nxml-Table_1-HPV197_CE72
Genes (30): ABHD10 ACOT9 AP2A1 AP2A2 AP2B1 AP2M1 AP2S1 ARHGAP35 CAVIN1 CDK5 CEP170 COPA ELOB ELOC FOXK1 JAK1 KCMF1 MAP4 OGA PCNA PDLIM7 PSMC2 PTPN14 RB1 RPL21 RPS27L SLAIN2 SQOR UBR4 WWC2

Column: main.nxml-Table_1-HPV197_NE72
Genes (31): ABHD10 ACOT9 AP2A1 AP2A2 AP2B1 AP2M1 AP2S1 ARHGAP35 CAVIN1 CEP170 CNP COPA ELOB ELOC FOXK1 JAK1 MAP4 PCNA PDLIM7 PSMC2 PTPN21 RB1 RPL21 RPS27 RPS27L SARS2 SLAIN2 SQOR SRRM2 UBR4 WWC2
